Paper: PMC8043951
Source: Rummagene, which extracts columns of genes from supplementary tables. Genes are given as human symbols even where the study used another organism, and not in the table's order.

Column: 401_2021_2263_MOESM2_ESM.xlsx-Table_S3-Unnamed_32
Caption: Supplementary file2 Table S1: Donor and sample information. Table S2: Enriched genes per cell type cluster. Table S3: Enriched genes per subcluster within each cell type. Table S4: Differential gene expression analysis between OC-enriched clusters versus OTC-enriched clusters in astrocytes. Table S5: Spatial autocorrelation analysis of AD1-trajectory. Table S6: Genes belonging to the sections of the AD1 trajectory. Table S7: Differential gene expression between AD1/AD2 and homeostasis clusters. Table S8: Gene ontology analysis on enriched genes in AD1/AD2 microglia versus homeostasis clusters. (XLSX 18920 KB)
Genes (2299): RPAP2 NR2C2 SIN3A UNK ADGRE5 SLC9A9 PRKCD SLC9D1 SKAP2 DNMBP ANKMY1 RNF24 FLVCR2 TNIK HAMP GAB1 HERPUD1 ULK2 AP5M1 SEL1L3 EXOC3 KDM1B SNX10 STK17A LRP8 PLA2G4A CTSS SUZ12 TCF12 KLHL8 IVNS1ABP MTCL2 ABCG1 SLC1A3 TNFRSF21 RNF169 KCNK13 DLST GGA1 HNMT RPS8 ITPR2 RAI1 CTNNA3 SESN1 ST18 PLTP XPO6 BLTP3A FAM13A AFF3 RPS9 SLC7A7 LGALS8 CD28 UGCG PMEPA1 ALG14 CCSER2 PTPN2 SRGAP1 MAP3K8 NRXN1 UPF1 H1-4 TM6SF1 CPNE8 CD55 PPM1G GAS7 SPATA7 PTMA TBK1 RUSC2 SUGP2 NUAK1 GIT2 MYO15B TRMT13 SLC4A7 ENG GPM6B CSAD AFF1 EEFSEC TBC1D8 SORL1 ZBTB44 REL RHOH HERC6 CACNA1A TIGAR PADI2 ZNF439 TGFBR1 RANBP2 PLCB1 NAV2 NAIP THUMPD2 CCNY JADE2 RGS1 STAT3 TNRC18 KYNU ATP2B1 NONO DNAJA4 MNT OLR1 ACSM5 IFI44 LPIN2 THRB WDR73 ARHGEF3 METTL16 ZFR FGF13 HIP1 C2CD2 CD44 CDC42SE2 IL17RA CTTNBP2 DSCAM TATDN3 OSBP SLC12A6 LRRC37A3 CELF2 DPYSL2 RB1 SLC16A10 IRAK3 DIP2C SNX29 ACOX1 TSPAN4 LCP1 MPPED2 C5AR1 ADGRE2 ERC2 FRMD4B NOL4L LRP1 LCMT1 STK3 IL15RA CGNL1 HSPA1B ATPAF2 SIN3B SNX27 PGD IFNGR1 NADSYN1 SLC10A7 SCAMP1 USF3 BANP KIF26B LPAR5 ITGA6 DAPK1 ZNF652 CD53 GSN TENT5A HCK AZIN1 CDR2 PLA2G7 ACSL1 LY86 PACS1 UPF2 FER ZNF207 CR1 TMEM140 NSMAF RIPOR2 SMG1 TENT4B ZNF106 UBC RARA CD276 HIVEP3 APBB1IP CTSZ ZFC3H1 ZCCHC7 BORCS5 JAML ARRDC3 ADGRG1 KIF21B PTPRC APBB2 MOSMO TRANK1 PCGF5 ATG10 JAK3 CYP27A1 RIOK3 RFX4 RASGRP3 DOP1A CAMKMT SRGAP2B HSPA9 FTL HK2 PCCA DOCK2 SLC16A7 IQSEC1 GCNT2 SCAMP5 AFTPH TMEM176B MS4A4A EPS15 TLR2 FTH1 TTC7B KIAA0825 FYN PLSCR1 TPT1 TMEM65 HRH2 PIGX CPVL CEBPD CCDC88C IREB2 ECPAS VTA1 LSAMP CYBA MR1 SCFD2 SH3PXD2B NPAS3 NBPF14 PRTFDC1 SELPLG MIA2 BLTP2 SLX4IP MARK4 WASHC4 TSHZ1 CYSTM1 ADAMTS10 STAB1 SENP5 UBE4B METTL15 AGFG1 C12orf75 DOK3 AGTPBP1 EDA TMEM156 MACROH2A2 TES ZNF160 USP36 HERC5 EXD2 ENOSF1 NOD1 HLA-DRB1 NFKBID WSB1 P4HA1 PNISR DTNBP1 RNF213 NF2 NCKAP5L TNFSF13B PDCD11 ATP10A SAMD12 GALNT1 PHLPP1 HEXB CTDSPL TSPAN33 MGAT1 USP6NL ATP11B PPP1R18 ATP2C1 CCDC14 CYTIP TACC1 ERI3 GK HSCB CORO1A SMURF1 TDRD3 TRIM37 SNX18 ME1 CHST15 CBFA2T3 RASAL3 LMO2 USP10 DLGAP2 SLC38A6 RILPL2 LAT2 KLF4 DPYD HLA-DQA1 TIAM2 CNDP2 ZC3H3 ARHGEF10L WDPCP PRKN TMOD2 ZKSCAN1 MICAL2 CHD1L FCGR2B RPS6 FNIP2 PPP2R5C MTMR1 SAMHD1 MAPK14 BLCAP RPH3AL TGFBI TXNIP KHDRBS3 CUX1 PARN ARID3A CIRBP SLA UBE3C RCAN1 SUMF1 MAP7D1 ITPKB KDM6A FMNL1 GOLIM4 BLVRB STIM1 GON4L MT-ND5 MTURN MRPL3 ACSF3 GCN1 CIITA TNFRSF10D CXCL12 ACIN1 FKBP5 IRF8 SMURF2 SOAT1 ATP1B1 SEC14L1 LYST GARNL3 NAALADL2 METTL25 COA1 MGAT4C SKIC3 DEF6 PLD3 SLC49A4 SH3RF3 CLEC2B RARS1 H3-3B TMC6 CEP128 PGM5 RASSF4 SIPA1L1 EPHB2 ARHGAP6 HS3ST4 PALS1 CCT4 GLYR1 PDGFB LCORL EXOC6 CEP89 NAPA GNA13 TSPAN14 MCTP1 OSBPL1A STRBP SULF2 LCP2 PRKCH SCAMP2 PID1 COBLL1 PAPOLG LHFPL2 TENM4 USF2 TMEM163 MRPS25 HRH1 FCHSD2 SLC35E3 PLXND1 MTSS1 ACOT11 DGCR8 SNRNP70 TFEB SCRN1 WLS GLCCI1 LRIG1 ARHGAP21 MSI2 BTBD7 DDX60L HLA-DPA1 MYOF MS4A4E EPB41L2 RABGAP1 HIF1A UBE3D HSD17B11 NRXN3 CREB3L2 NLK TRIO SMAP2 DNAJB1 LIMS1 BIN2 MS4A14 CYRIA RPS6KA2 RNF144B TAGAP FUT9 MSN RESF1 SPRED1 STK17B SMCHD1 NR4A1 GAS6 GCH1 ERBB4 IRS2 GPR183 IFNGR2 SERPINB1 NUDCD3 RHOA MRC1 DDX17 PUM2 GPR34 ANXA2 MX2 GRK5 FAM222B KANSL1L APPL2 TIMP2 DOP1B GFAP USP3 MYH9 ACYP2 TTC1 IQGAP2 USP9X ARHGEF4 F13A1 SRGAP2 GNA15 SLC20A1 EHBP1L1 LAIR1 ANKRD13C FEZ2 PIK3IP1 ADGRL2 MTMR12 CLIP4 MICU3 SCN9A INSIG1 CLEC7A DTX2 KCNMA1 NSMCE2 BCL2L13 SLC25A43 TANC2 HNRNPD ITSN2 CCDC93 PTPRG EPB41L3 EGLN1 DLEU7 MOB3B VAV2 YPEL2 PCNX2 KLHL5 EML1 P3H2 PTS CMKLR1 NLGN4Y GAB2 ILKAP DNAJC3 AGO1 PLAUR PTP4A2 SLC7A11 IL7 FOS CD86 WDFY3 TNFRSF10B BRI3BP NUP214 EEPD1 RBMS1 CTNND2 LENG8 VPS13A PLCB2 RUNX2 IQGAP1 ZNF618 CTNNA2 DUSP10 IKZF1 AOPEP DHRS3 SMAD6 LMBR1 IL6ST LAPTM5 SCN1B HLA-DQB1 PLXDC2 BCL2 DCP2 TBC1D16 PSAP ATG7 RYR3 FMNL2 ZCCHC14 PIP4K2A IFRD1 SLC45A4 ZHX3 CDK10 ITGAM ATP1A1 PDK3 PTCHD4 NCK1 AKNA MAP2K7 GSE1 WDFY4 GPATCH2L WDR36 TBL1X POU2F2 CCDC32 CLU NUP210 NEDD9 RHBDF2 GNAQ SAMD4A PLXNC1 DHTKD1 SMIM35 GNG7 TBC1D22A MAPKAP1 MDFIC GPR155 VMP1 LIFR ZMYND8 PRKDC FCHO1 ETV5 SRGAP2C RAP2B SORBS3 CDYL GABBR1 WDR91 CASS4 ADGRV1 ITGAX TTLL4 ROCK2 N4BP1 MOB1B NAV1 HECA PKN1 AKT3 PRKAB1 CLK1 RCN3 FCGR2A ITGAV ALPK1 PTAFR LAMP1 ZCCHC2 GPC5 IKZF2 CLEC16A PCED1B SIGLEC1 KDM3A NSF COX10 LRMDA NEK9 BTG1 UBASH3B TMCC1 TXK MED14 FTCDNL1 SRSF3 ACSL5 JAK2 IRAK2 SAMSN1 NDFIP2 TNFSF10 MEF2A TNFRSF11A TUBGCP3 ZRANB2 ADAMTS2 ALCAM SLC25A37 PHF20L1 ZNF107 MGMT SELENOP PDIA4 IPCEF1 FPR3 PIEZO1 ANKRD13D SERPINB6 KIF2A PIK3CB TNFRSF1B SPP1 SYTL3 ARHGAP18 TBC1D2 RGL1 SAT1 CNIH3 RACK1 ABR MYO1D CSF2RA SCAP DNM2 LIMK2 STX3 MAFB WDR45B SDCBP ARFIP1 TYMP HCLS1 TOPBP1 STX6 SH2D3C LACTB LTBP3 IL13RA1 CENPP SDK1 TRIM73 DCUN1D1 CTSL CORO1C EIF2B4 KLF2 ZNF335 ATE1 GARRE1 ATP6V0A1 ENOX2 MT-CO2 TGFB2 CD163L1 PELI2 FARP1 SPOPL ZNF431 HBEGF DTX3L SSH1 RBMS2 PMP22 CMTR1 ELL ATXN1 LRP1B DHRS9 STX7 MAP1B RUFY1 VAV3 ARMC8 MYO7A ANGEL1 SSR1 NLRP3 PNPT1 EPS8 FAM78A HUWE1 CBFB PCSK7 SIK2 DPP9 PICALM DMXL2 LDLRAD4 SLC25A45 CTBP1 KCNAB2 CXCR4 STK10 FAM107B RABEP2 UBE2L3 WNK1 ADAP2 ARL4C ATP11A SLC29A3 MBNL1 ZNF704 RLF APBA1 MPZL1 B2M PUDP ARIH1 ERICH1 SMYD3 CDK6 VSIR ARRDC5 ZNF75D DDX3X RBCK1 SPIDR SIPA1 TIMP3 DHX34 ACTR3 BTBD9 PPP1R15A DAB2 OR3A2 ATP11C ABCA1 CD163 SLC16A3 LPCAT2 CLCN6 KLHL2 CARF VCAN EEF1A1 NCOA2 PLAG1 NTRK2 RTF2 FZR1 TMEM144 PHYKPL FCGR3A TP53BP1 DOCK8 BCAS2 KANK1 COG6 IER2 FOXO3 CEP192 COMMD10 MAP7 TRAK1 MAP3K5 PLCG2 PDXDC1 GRB10 MAP4K4 DAP ELL2 GTF3C2 ANXA1 GALNT2 IFI44L PSMG2 PIK3CD TNFAIP2 ADCY2 CCDC12 PDE8A DUSP6 PFKFB4 FAM149A PARP8 TOX SMIM14 DYNC1LI2 RHBDD1 CEBPB IGF2R MRTFA TOP1 STON2 SFT2D2 RNLS PHTF2 TNFRSF14 H3-3A ANKRD11 ABCA9 GNA12 GTF2F2 CAMSAP1 TRPM3 NEURL2 SLC25A13 DST ZNF710 ITPR1 GRK3 NAV3 EIF3A SLC39A10 GRB2 STT3B TCF4 FAM114A1 SGSM1 SH3BP5 ABHD12 ZNF718 MRE11 MYO6 SLC40A1 MBTPS1 ZNF346 DICER1 CUL1 ALOX5 UGP2 PRAM1 NFIB MAN2A1 TRERF1 DDB2 DAZAP2 ANAPC10 TEC ABL2 SHMT1 NADK TCF3 XBP1 OAS3 MCPH1 B4GALT1 SLC11A1 PACSIN2 MED27 FBXL7 DCAF12 STK32B ABCC3 MTM1 LYRM4 RAPGEF1 SPON1 KIAA1328 CEP85L KANK2 GPNMB PKD2 PTPRE SDC2 SNX8 PARP10 KCNAB1 FOXK1 JAZF1 RIN3 CEP83 DAGLB TBL1XR1 EXOC5 TPM4 DNAJB6 GMDS QTMAN TIMM23B SINHCAF PLXDC1 PRKG1 OLFML2B POC1B CLTC PHF3 MAP3K1 SUN2 CDC14B ATP6V1A NCKAP5 KLF3 ACSL4 MBOAT1 LGMN ARMC9 ELK3 FMN1 HELB PARVB RNF135 IFIT3 SNX3 ZSCAN5A NDRG1 GORASP2 ZC3HAV1 EMILIN2 ABI1 ARMC2 CALU SSH2 HS2ST1 MGST2 PALD1 CCDC170 KLHL6 DIAPH1 IL15 RRN3 DYNC1LI1 CDKN1A RALB HDAC9 SLC2A3 TTC7A ALDH2 BTG2 ASH1L PTGES3 JUN VGLL4 STAT6 HIPK2 SRSF5 DEPTOR INPP5D PLPP1 ABCA6 CREB1 ADAM17 MGAT4A THEMIS2 PRKD1 CD74 TMEM117 TMEM131L RGS2 EML4 CAMK1D E2F3 FGD3 GNAS KBTBD12 MAN1C1 FOSL2 ABI3 MSANTD2 ETS2 SYT6 RECK NOTCH1 GOLGA8A RAB20 TAL1 CD83 MEST TDRD7 KCNQ1 ATP6V1B2 BBX PDE4D PPA2 SLC36A1 DOCK10 SCML1 CD300E YAF2 TRPS1 MPHOSPH9 B4GALT5 HMGN1 PTEN TMEM165 MAP2K5 GPM6A VPS53 HDAC3 RPS6KA1 TFRC EIF4G2 MAST4 CHST11 ITGA9 SQSTM1 MYO10 PPP1CB RAP2A PARG AP2A2 FOXP1 ASXL2 QSER1 AOAH MCC ATP1A2 ARHGAP20 BRWD3 ANK3 BCL6 STAMBPL1 ENTREP1 FLNA FLOT2 CREG1 CBR4 BCL2L1 MYO9B JUND TNKS ZFP36L1 WWC2 CCNH EPSTI1 DPP10 STARD13 APAF1 WDR7 PIP5K1B MCOLN1 NCK2 ERI1 STK38L MXD4 PDE7B TNFAIP8 ATF3 METTL9 KLHDC10 GLDN DELE1 PCBP2 RBM47 MRPS6 HEATR5B PARP11 PPM1L PEAK1 PCMTD1 NSUN7 EXOC1 TBC1D15 CYFIP1 ADA2 TNK2 DUSP1 EVL SUCLA2 MLKL CACNB2 PNRC1 PTPRZ1 SESTD1 RAB3GAP2 GLB1 VPS37B KCNJ5 LITAF TAF11 PITPNC1 ABL1 ZNF100 PARP9 CD4 CGAS MYLK RASA2 SLC38A1 NEDD4L LYVE1 DRAM1 SMAD3 ADPGK TRIM44 TASOR2 ELF1 AKIRIN2 DLG2 TMEM273 COPS6 FARS2 ZEB2 LARGE1 LPXN NEBL YPEL5 RIGI LYN CECR2 GNAI2 HNRNPU CLASRP SHLD1 STK38 ATP8B4 TCEA1 PHC2 DPEP2 KDM5A TRIM36 FHIT MLXIPL GPR137B BLNK METRNL ADK PPP2R2D DENND4C RGS12 HAVCR2 NCOA5 CFLAR TMEM135 ZHX2 CRB1 STK4 ETV6 ASTN2 H1-3 VSIG4 ZNF804A HLA-DPB1 PURA CYP20A1 GADD45B AAK1 OSBPL8 FOSB CD58 SERINC5 SESN3 AXL PPIP5K1 RAD52 BMP2K CITED2 SCIN EIF2AK2 CCDC149 PRDM11 TCF7L2 UBE2E3 RIMKLB IDH1 SLC25A46 VASH1 MAST3 CLIC2 CUL3 DHX30 ERGIC3 PTER RNF111 ARHGAP45 LDLRAD3 NDEL1 PGCKA1 ADGRB3 P2RY14 MAT2A FAM168A TBX19 BHLHE41 CSNK2A1 ZNF224 CD47 RNMT DNAH1 AKR1B1 PKN2 SLC23A2 IRF2 TCF7L1 OSBP2 UBE2N BASP1 FGFR1 VCL MERTK CASTOR2 GIMAP8 SPTLC2 KHDRBS2 CEMIP2 TPD52 RCBTB1 CHUK CD37 AUTS2 NLRC5 TMEM51 NFKBIZ PPP3CC PTPN14 SNCA PREP TMTC2 QRSL1 BAZ1A SNX19 TGIF1 LRCH1 SLC2A9 KLF13 HS3ST2 SNAPC1 PARP4 OSBPL9 SRGAP3 FRS2 FCGR1A SP110 SF3A3 CMSS1 SKIL SND1 MAN1A1 MXD1 GUSB CDC14A CARD19 EMB GBP2 RIN2 WBP1L SMIM12 SLC39A9 COL5A1 CMPK2 NBPF1 DENND3 PCDH9 TMCC3 WDFY2 ATP13A3 USP46 ECHDC1 RTN1 ESR1 HMGCS1 AP1B1 ITGAL ASAP1 MTR H2AC6 LPAR6 RABGAP1L RAP1A GATM NFIA PRDM1 AP3B1 HGSNAT NPEPPS RUBCNL AKAP13 HSPA8 TOM1 C5AR2 ERMAP RNF220 TNS3 ST3GAL1 CMTM7 ITGA4 GOLGA4 CADM2 SEC23IP ORMDL1 P2RY6 ARPC5 SLC44A1 MSR1 SPNS2 SLC38A2 ELP3 ARHGDIB ATRX LIMK1 SLC43A2 SMYD4 RALY ANO10 ADGRG6 SLC4A4 MX1 NCF2 UBTD2 ARMH4 SEC24D PRKAR2A PLCL1 ZNF124 PIK3AP1 MYCBP2 MAN1A2 ADAM10 UTRN CMTM6 CERT1 RAB27A PELI1 EPN2 PNKD DIAPH2 EEIG2 TMIGD3 IFNAR1 ELF2 APBA2 ST6GAL1 EAF2 TRIM24 SEC22A TTC13 BTBD2 SYT17 SH2B3 PAN3 HS6ST1 ZFP36 MAPRE2 PLAA WDR26 FSCN1 UMAD1 FRMD4A PTGS1 CSF3R NUP42 ADAMTS17 CSNK1A1 CDK14 PER1 TPK1 RAB31 HSPD1 NRP2 PIK3R6 SSU72 SH3KBP1 XAF1 PDLIM5 DENND2B CTSH MAGI2 WASF2 TENT2 RBPJ TMLHE PER3 NOPCHAP1 IMMP1L SON SH3PXD2A CAMKK2 VAPA CREB5 IL12RB2 PPARD ARHGAP35 FAM120A EIF4A3 CARD11 PPP2R2B SAMD9L IQCK TSC2 GBE1 AIG1 ABCD4 ADAM9 HSP90B1 ZRANB3 TAPT1 DYSF OTULINL ANK2 UNC13B FGL2 CNPY3 SP140 EVI5 STRN3 TBC1D4 SIGLEC8 IFFO1 HDAC5 MFSD1 SOCS6 EMID1 ERO1B ARHGAP32 NARF RPP38 SEPTIN6 TLN1 ARHGAP31 FNDC3A CAB39 NCOR1 RUFY3 PREX1 CPEB3 BHLHE40 GCA ZNRF1 ATP10D PTPRO HLA-DRA CHD9 MARF1 TRIM14 PFKFB3 PRKCA NCOA3 GALNTL6 NR3C2 ZNF609 ACO2 ZNF331 RND3 PPARG CRIM1 SERTAD2 KMT2D JOSD1 LRRK1 RAB7A IFIT1 LIMD1 NUMB CATSPERE PHYHIPL IL10RA WWP1 CCND3 AP2A1 CC2D2B FOXN3 TLR1 SORT1 NFAT5 IL4R TRMT10B HSPA6 HMG20A KIAA0319L SH3RF1 SERPING1 ABLIM3 IL1RAPL1 HLA-DRB5 NRCAM MED24 DCLK1 CLYBL B3GNT5 ADGRL3 MEF2D PECAM1 HIVEP1 PPP2R5A ATXN10 SCLT1 ITGB1 PIGT CABIN1 EPHB1 IL1R2 ST6GALNAC3 SNTB2 PSTPIP1 RAB2A WNT2B MARCHF1 CSK CYTH1 CD209 PDE4DIP PI4KA PILRA FBN2 EBI3 SLC17A5 SLC38A12 SHTN1 RAP1GAP2 FAM120B RAB40C TTL PARVG RAPH1 NLRC4 CRLF3 THADA ABHD3 PDCD4 TGFB1 SMAP1 RAB32 SIPA1L2 AMPD3 ASCC3 SLC25A53 MSRA MARCKS FRY CTNNBL1 ZNF438 ANKS1A GALNT10 FBXW8 FAM135A SERPINB9 ATP1B3 NEB UNC5B EPB41 RASGEF1B KIAA1958 UTP20 PTPRD SFMBT2 AZIN2 RABEP1 SLC39A8 MAP1S ITPK1 DCTN4 BIN1 SMS KIAA0232 SNX24 IL1RAP RASGEF1C ARHGAP22 PRKX SETDB2 TANC1 HSD17B14 SMARCA2 S100Z DPP8 CDC42 VPS51 NFIC CLTA GGA2 FAM110B CERS6 PPP2R3A TNS1 FNDC3B RNASE1 PATL2 NSUN3 TDRD10 TET2 RAP1GDS1 IKBKE FCGRT NCOR2 RHOU TM7SF3 NRG3 PLPP3 SLC18B1 CNTLN CCSER1 SPECC1 ZNF790 FIG4 TMTC1 DAAM2 TRAF3IP3 MTMR8 KDM4B INVS MAN2B1 KLF6 RPS6KC1 EPB41L1 PTBP2 SLC7A5 ARHGAP15 STK39 ARL5A ZNF846 TLE3 ADAR NIPAL2 GRID2 ARHGAP25 SNX6 ELOVL5 MCF2L RTTN SHQ1 MPRIP VOPP1 ADCY7 LILRB1 RPN2 FBXO33 NIBAN1 TAF3 CBLB ABLIM1 GYS1 NOSIP SRA1 ANP32A ARL13B CEP135 TBC1D1 CTSC ZMYM4 TNPO1 ZNF780B SLC2A5 CD200R1 YTHDF2 PLEKHA1 RHOBTB1 OLA1 STAU2 YWHAG HTRA1 KIF1B NCAM1 FAXDC2 NALF1 CEP68 UBE2D3 FGR ZDHHC3 BICD1 ARHGEF12 FKBP15 GAS2L3 RENBP MAML2 TAB2 IL18 TBCD MGAT5 BAG3 SAMD8 PXK ATP6V0D1 PPP1R10 SEC11A OGFRL1 PRRC2B RUNX1 ERCC6 BMPR1A ARSB TBCA RAB39A NTM PYGL HPCAL1 RGS10 HSP90AA1 PTPN12 DLGAP1 SPTLC3 C3AR1 CTTNBP2NL BICRAL TMEM170B SLC6A6 AMD1 ABCC4 SETBP1 LMO7 CNTNAP2 SUSD3 RGS19 ARHGEF40 NHSL1 ABCC5 SLTM CHD7 CREM MKNK2 ZNF251 DRAM2 LILRB5 SETD2 HNRNPLL AZI2 ZDHHC20 NCF4 HSP90AB1 PCM1 PRKAR1A NEO1 SIAH2 UST BCAT1 DOCK5 MAP2K1 RYR1 TECPR1 POLR1D IRAG2 GPRIN3 NCOA6 DDX24 SBF2 NCKAP1L ARHGAP10 ARFGAP3 ATG14 ATF7IP2 MTERF1 SRGN TPTEP2-CSNK1E SLC9A6 KSR1 CYBC1 BACH1 BID NUP160 MECP2 COLEC12 IFIT2 CPEB4 MAF MINDY2 GAB3 MYO18A IDI1 FCN1 GNG2 RASAL2 VIM WARS1 NAA20 LILRB2 LATS2 SIAH1 P2RY12 PCBP3 KCNIP1 ZDHHC14 RAD51B CAMK2D ZNF75A FAM117B STAT1 CD36 MACROD2 DTNB NAMPT DNAAF9 RAB8B ADAMTSL2 PBX3 CDK19 ZFP36L2 MLLT6 PARP12 MCL1 SUSD6 LAMP2 SLC1A2 JDP2 SEC24A PIAS2 ARHGEF9 IFIH1 FBH1 TFEC DMXL1 TPRG1 PAK1 TSHZ3 MSH3 FBXO28 RC3H2 SHE ITSN1 ARHGEF7 CBR1 ST8SIA4 ZMYM2 SNX4 HMOX1 PLEKHG5 CYFIP2 P2RX7 DIPK1A ZNG1B DDX5 CWF19L2 UBE2B TLN2 DPP6 CLEC12A CDH23 USP15 APMAP TTC39C PDE3B UBE2D2 CHSY3 CSGALNACT1 FAM20A DHDDS MAP1LC3B MICU1 DUS2 STK24 RCOR3 MB21D2 TIAM1 UBTD1 ARMH3 NRP1 RAC1 LYPLA1 CCDC125 MTFMT SH3TC1 ADGRL1 SP100 QKI TFG IL3RA CLIP2 CCDC146 EXOC6B CPQ ANOS1 APOL6 DNM1 ARHGAP26 FUBP1 SLC7A6 ZNF821 RORA NBDY ELAVL1 LST1 ANKH SLC39A11 GABPB1 AIDA LDLR ACVR2A CDH20 TMEM248 SNX9 SH3BGRL MRC2 WDR81 APP RIPK2 PWP1 KIF3C TEX2 ATP6V0A2 PSMA1 TLK2 MFHAS1 PNN SMARCAL1 L3MBTL4 TTC28 MT-CYB KCNE1 SMC3 SH3BP2 GUCY1A1 MAP3K20 CLCN5 SH3GL1 OSCAR ETF1 PRMT2 SLC8B1 TPM3 NT5DC1 JUNB SWAP70 RNF13 CCPG1 CSF1R PARP14 ACTN4 XYLT1 EYA2 OAS1 RALGAPA1 TRA2B RAB11FIP1 MTUS1 MBP CYRIB SDCCAG8 MIS18BP1 GNPDA1 RNF114 PPP1R21 NFKB1 MITF ERGIC1 PIKFYVE BMPR1B CD300A SMCO4 ADAM28 ARRDC4 MAGI1 CADM1 KAT6A IFI6 ADCY9 SRSF7 ELMO1 ENTPD1 RCSD1 PTPRJ GDAP1 DENND5A NR4A2 CD226 C1QB GLUL FAR2 NXN RNF149 OXR1 HLCS IRAK4 PDGFC PAPSS2 MAGI3 VEGFB VEGFA SPATA6 CD99 PTPN18 ELOVL6 DNAJA1 EZR GRAMD2B TBC1D2B CX3CR1 MACF1 PAM PSTPIP2 CAPZB SYNE1 C3 CCDC141 CYTH3 GNB4 ARHGAP24 RILPL1 DACH1 NFX1 SPATS2L MTMR10 SLC11A2 TTBK2 RPTOR FDFT1 VWA8 CRYL1 FCHO2 RSAD2 TEX14 MINK1 SLC7A8 EXT1 DDIT4 LPCAT1 EPS15L1 ZFHX3 MARCHF3 H2BC5 AUH USP53 SLCO2B1 SLC25A24 FAM177B ST3GAL5 ARHGAP30 IER3 CTBP2 RNF144A XXYLT1 CLEC10A PDE7A SLC22A15 AP4E1 DDX42 WIPI2 LRRC4C SASH1 RELT NMRK1 SVIL ZBTB46 UBE2E2 MARCO DERA PHKB IFI16 MICAL1 NMD3 NFATC2IP BLVRA ARID1A RGS7 DPH6 CCDC112 EHD4 ZYX CEPT1 RNF150 TRAPPC10 ITGB5 HK1 GTF2H1 PARD3 NAGK HSPH1 PLEK SLCO3A1 A2M PIK3R1 KCNQ3 HDAC4 AHDC1 PAG1 PHIP NPL ARID5B SIGLEC10 STIP1 HSPA5 ID2 FAM174B TMCO4 ALG13 RPL37 NFATC2 GYPC DNAJB14 ANXA5 GASK1B C9orf85 RALGAPA2 CMIP ARRDC2 GNG12 PDE4B C12orf76 VPS8 KLHL13 CTNNB1 LRRK2 IVD GAK RNF125 USPL1 ZEB1 YIPF4 ITGB2 CD14 MED13L FRMD3 HLA-DMB SYAP1 INTS8 ATP6V1C1 INTS10 MLXIP ENTR1 PDCD7 TTYH3 ZC3H12C SGSM2 TMED8 NVL ME2 FMNL3 MPP1 ZNF117 DNMT3A MYO1E NRDE2 SLC4A8 AGK ZMAT3 HSPB1 CPM MEF2C DSE ZMIZ1 TSPAN15 ACTR2 NKAIN3 STEAP3 SGMS1 PSD3 CXADR LPAR1 HS1BP3 ASH2L RASA3 YTHDF3 SNTB1 ASAH1 ANTXR2 SEMA4D RDX GSTCD PHF14 KLF7 RALGPS2 FOXP2 NEK10 STAT2 IGSF21 DENND1A BCL11A SEPTIN9 DOCK4 ZNF706 KATNAL2 CCND2 MKNK1 RHOB MCCC2 PRKAG2 ACER3 GABRB1 SLC15A4 C9orf72 CPE AMDHD2 RASSF8 NR3C1 ABHD13 CACNA1D RPS6KA3 ARHGEF6 SFXN2 RHOQ MMS22L AKAP17A HSPA1A TAOK3 FGD4 CBL POLB SLC22A23 SYNDIG1 STRAP USP24 ALDH1A1 SYK FYB1 TGFBR2 PHF21A CEP63 DGKD ANKRD44 INPP4A AFDN SKI TBXAS1 TTN MYO1F GAREM1 SLC8A1 CHMP4B GLT1D1 ERCC8 HDAC7 COTL1 MTHFD1L BNC2 FAM228B FMN2 KIAA0930 RPS6KA4 DENND2D TOGARAM1 CCDC88B ELK4 MTG2 PRKCB ST3GAL6 LIPA AHNAK NR6A1 SGK1 SRPK2 TANK CTSB FCGBP GLIPR2 MYO5A MAML3 PDK4 AEBP2 MTDH CPPED1 CEBPG

Column: 401_2021_2263_MOESM2_ESM.xlsx-Table_S6-Sections_of_the_AD1-trajectory
Genes (219): ST6GAL1 CAMK2D TMEM236 GALNT7 BACH1 SRGAP3 CCDC146 ASTN1 IGF1 TPK1 IL1B C12orf75 CX3CR1 MMRN1 RNF150 ZBTB16 PROCR GAREM1 SLC35F3 FKBP5 CDH23 NECTIN3 SLC8A1 SYNDIG1 PTCHD4 IL1RAP STK32B KCNK13 STAMBPL1 TSPAN5 RHOH ACTA2 TCF7L2 SMAD6 SRGAP1 NAALADL2 CD14 KHDRBS3 OSBPL6 IRS2 APBA1 SIGLEC12 NCK2 CPEB4 ZFP36L2 ANKRD22 HS3ST4 PID1 PIP5K1B CECR2 LIMK2 GPAT3 WNT2B CXADR SCLT1 TWIST2 USP53 ZNF608 DLGAP2 PSTPIP2 SRBD1 CPED1 ABHD3 IKZF2 GAB1 NCMAP NEB SGSM1 KLF12 CPA6 AFF3 MRC1 ICA1 KBTBD12 TENM4 FSCN1 XBP1 MCPH1 MAGI1 ATF7IP2 PCBP3 ZFP36L1 ZNRF1 KIF26B PLPP1 DIPK1A HAMP H2AC6 SP140 AMOT AMN1 AUTS2 PRDM11 KIRREL3 PDE4D TANC1 CSGALNACT1 HPSE TIAM1 ACP3 SPTLC3 WWOX SLC2A5 FNBP1L SMIM35 BEND6 ELOVL6 RASSF8 ST8SIA4 PLAC8 CALCR LYVE1 SYT6 PELI2 SETBP1 TNFRSF21 LMO7 DYSF PGCKA1 PSMA1 TNFRSF10D SSBP2 FOXO1 DAAM1 UBE3D GRK5 NCKAP5 MACROD2 TLE4 XKR6 BIN1 ADGRG5 PCED1B KCNIP1 DOCK4 NOS1AP NCF1 P4HA1 ARHGAP24 TFDP2 SCFD2 BANK1 VSIG4 MAMDC2 IRF8 CD226 SLC22A23 MAP2K6 RFTN1 H1-3 ERC2 HK2 S100A8 CACNA1D ATG7 AIG1 FOXP2 SPATA6 PTPN14 C12orf42 CACNB4 GNG2 LIPC TMEM131L CCNH PLCL1 PLAGL1 CYTL1 IER3 PRKCA LHFPL2 BCAS3 S100Z DAB2IP CLEC17A IER2 ITPR1 GNAI1 CC2D2B ZDHHC14 PRTFDC1 P3H2 SFMBT2 DEPTOR FAM117B CENPP HESX1 PELI1 ST6GALNAC3 RASGEF1C TMED8 RUNX1 H1-10 NEDD4L CYSLTR1 HIVEP3 DSE P2RY12 OXR1 PLXNA2 ADGRB3 IL15RA NXN H1-4 TTC28 SLC4A8 AKAP7 EXT1 IGSF21 NEK10 TMED3 TMEM163 TMEM71 ZEB1 ITGA9 NEXMIF SH3RF3 TRIM72 SERPINB9

Column: 401_2021_2263_MOESM2_ESM.xlsx-Table_S6-Unnamed_1
Genes (9): JAM2 NAV2 CA8 A2M KCNMB4 TRERF1 TMSB10 GRID2 BICC1

Column: 401_2021_2263_MOESM2_ESM.xlsx-Table_S6-Unnamed_2
Genes (126): SLC1A3 FCGBP RELB GLCCI1 TSHZ3 MAPK8 PFKP HIVEP1 PCLO SCIN WDPCP DSCAM PDE3B FOS IL21R NR3C2 ELL2 CD83 PDPN PLEK IKZF3 ALAS1 HRH1 TMEM154 TBL1X CCL4 GLDN PEAK1 PEBP4 RPLP2 IFNLR1 BCL2 ZFP36 FOXO3 CH25H EEPD1 INHBA SLC2A13 HEG1 GAS7 IL4I1 PRKCB STEAP1B ARHGAP6 CD69 HDAC9 CYTH3 MB21D2 NFKBID ABCB4 LIPA ARHGAP20 STAT1 IMMP2L WARS1 RTTN TIPE3 PADI2 MORC1 NIBAN1 PDGFC FLT1 ZEB2 CHSY3 SDK1 KCNQ3 PLD1 CDKN1A PDK4 SLC2A3 SLC7A5 LIPG PPP1R14C SPP1 DENND2B RNF24 SOCS6 GUCY1A1 TMEM144 PANX1 MYOZ2 ONECUT2 SHISAL2A OLR1 PADI1 XYLT1 BCL6 MGLL TMEM117 CCL3L1 RGS16 CMPK2 NFKBIZ CCL3 PLA2G7 SLC7A1 SH3RF1 NPL EGR3 CACNA1A IRAK2 EDN1 EPS8 NFKB1 FHIT IPCEF1 ENPP1 ARHGAP42 FTH1 TWSG1 FTL TGFBR1 RAMP1 PDGFB CGNL1 ADGRE2 MICAL2 CDK6 UST H1-2 ARID5B PDGFA ADGRE5 SYTL3 SAMSN1 ADAMTS17

Column: 401_2021_2263_MOESM2_ESM.xlsx-Table_S6-Unnamed_3
Genes (289): MAP3K9 IFI44L IL15 QTMAN ABLIM3 FAM151B GTF2IRD1 ADARB1 ADGRD1 NLN TRAF3 SUPT3H FOXP1 LTBP2 ACER3 ASAP1 SRGN RAB27A PDE4B ZNF385B DGKH ALOX15B MSR1 TP63 GLUL FNIP2 ISM1 FGD5 HTR7 TFRC CLEC5A NAMPT CD163 ANOS1 SQSTM1 PLAUR GNG12 MS4A4E MDFIC CPM F13A1 IL1R2 ZNF385D PAPSS2 IQGAP2 CCDC170 TMEM255A GPNMB EDA SULT1C2 ALPK3 CHI3L2 SERPINE1 RPS6KA2 CXCR4 MRTFB DOCK1 TANC2 FAM107B GALNTL6 AGAP1 RNF144B PRKN NCEH1 AKAP6 RGL1 GK EVA1C MT-ND4 SGK1 SALL4 FARP1 EPSTI1 HS2ST1 IER5L SLC9A7 ITSN1 FOSL2 SNTB1 ARHGAP10 PIR ZNF804A FBXL17 PPM1H CADM1 MAN1A1 SPATA7 SLCO3A1 JAML BICD1 DNAJC5B SAT1 TMEM51 TDRD9 CDK14 GADD45B DGKI KCNE1 RGS1 MGMT ERN1 NUPR1 TNS1 MT-CYB DNAH14 HIF1A MCUB ATF3 CLIC4 MX1 FMNL2 HS3ST2 CEMIP2 GCNT1 ZBP1 CD44 COLEC12 DUSP1 TOP6BL WIPF3 HS3ST3A1 RASGEF1B NEDD9 CDR2 GFOD1 CNGA1 RGS13 BNC2 ABCA1 EPHB1 SORCS1 CD9 AGPAT4 MELTF TRPS1 FHAD1 ID2 MTSS1 CYP19A1 CDCP1 GALM BCL2A1 KLF7 SDCBP ANKH TPRG1 ABCC3 SUSD1 RASSF3 FAM20C MITF TBC1D2 SPATS2L FPR3 NCAM1 SIPA1L1 ZNF438 CYP27A1 SYNE2 HIP1 PBX3 RAB20 PLAU DPYD RSAD2 DUSP10 TXNIP PGBD5 OSM UGCG ALCAM KCNMA1 TXK PTPRM KIF13A SH3PXD2A ST18 ZHX2 C5AR1 NRP1 TCEAL5 GAS2L3 MERTK HPCAL1 CR1 LONRF3 TRHDE FMN1 PGM1 SLC25A43 IQCK CPQ ANXA2 RAB42 MAFB CORO2A PRKCE LGALS3 FAM135B SNX10 LITAF RASGRP3 THRB JUN LPL NHS ASTN2 TENT5A SDC2 KLF6 P2RY8 SLC22A15 EML6 MX2 MYO1D RAD51B EMILIN2 MTCL1 MACC1 ITGAD SLC16A10 MCTP1 EMP2 APOC1 LGMN BCAT1 ADAMTS2 NHSL1 CHIT1 RALA UNC13B DRC8 PTPRG PPM1L UBASH3B FRMD4B LDLRAD3 CDYL2 IGF1R SIGLEC1 ITGA4 EYA2 ALDH1A2 SLC11A1 ZNF704 FAM110B ACSL1 ME1 RAB7B HTRA4 DOCK5 BASP1 SLC38A6 STARD13 PTPN22 TGFBI SLC2A9 PCSK5 ANK2 MYO1E TEC CLMN HIBADH NRP2 SELENOP FAM20A PLXNC1 PRR5L HS3ST3B1 DPP4 HERC5 KYNU NR4A3 IFIT3 PDE7B MAML2 CEBPD FGGY SDS MAMLD1 CPVL PPARG ARHGAP18 PPP1R15A SAMD4A ESR1 MFHAS1 RGCC SEL1L3
